Paper: PMC8043830
Source: Rummagene, which extracts columns of genes from supplementary tables. Genes are given as human symbols even where the study used another organism, and not in the table's order.

Column: IJM-13-17.nxml--Genes
Caption: all of the apoptosis genes were up-regulated. The list of apoptotic genes is in **Table 1**  KEGG pathway analysis for apoptotic genes. Pathway analysis enrichment using DEGs between control and the group of inoculated with IBV and APEC. FDR < 0.05 was used as a threshold to select significant KEGG pathways. The KEGG ID was gga04210RIPK1DAB2IPPTPN13TNFSF10PIK3R2CTSCBIDCFLARCASP2FADDMAP3K14NFKB1PIK3CBITPR2
Genes (14): APAF1 ATM BCL2A1 CASP3 CASP7 CTSD EIF2AK3 ITPR3 MAPK1 PIK3CA PIK3CD RAF1 TRADD TRAF2

Column: IJM-13-17.nxml--Genes_1
Genes (14): BID CASP2 CFLAR CTSC DAB2IP FADD ITPR2 MAP3K14 NFKB1 PIK3CB PIK3R2 PTPN13 RIPK1 TNFSF10
